Paper: PMC11711495 (part 7 of 8)
Source: Rummagene, which extracts columns of genes from supplementary tables. Genes are given as human symbols even where the study used another organism, and not in the table's order.

Column: 41467_2024_54715_MOESM5_ESM.xlsx-WM_Severe_vs_NA-Gene_name
Genes (2330): BBS2, FAU, XRCC6, MFSD6, ZER1, CALY, BNIP3, CAMLG, TXNL1, HSPA1A, AIP, RBPJ, TNPO2, FYN, ATP5MC3, SDC3, ARHGEF2, VCP, KCNAB2, CLTC, OAZ2, RPS15A, UQCRC1, ARHGAP5, LARS1, SPOCK1, CIT, OSBPL1A, OLIG1, CAMTA1, PTPRJ, RAB18, GAS6, PHYHIPL, CAMKK1, RPL30, AFF4, SECISBP2L, CRTAP, SOX8, TRIM2, EEF1G, TMEM230, PITPNC1, CLIP3, PLEKHB1, BAG6, C12orf76, POLR2L, RPL11, BEX2, ATP5ME, PRKCG, SNRPN, ATP1A3, GJA1, MAZ, CALM1, EXOC7, ANAPC5, SMIM14, DNAJC6, TMEM151A, VPS35, CDC42BPA, BSG, NDUFC2, PTPRK, LRRC8B, TUBB4A, HSD17B4, PARK7, HSPH1, GPR155, GPI, UBC, REX1BD, WASF2, EMC10, RPL34, MADD, MVB12B, CLNS1A, PRPF19, PHLDB1, B4GALNT4, ACOT7, HHIP, C6orf89, ZYG11B, CCDC124, PARP1, RAB5C, GAS7, UBQLN1, ACAP3, NF1, NCOR2, VMA21, PRDX5, AEBP1, DNM1L, TNS1, EEIG1, LGI4, MAPRE3, NGEF, SAFB, APP, HDGF, WDR7, MT1M, POLR2A, SNN, RPL29, MLF2, CSDE1, TCF25, RAP1GDS1, UBE2D2, ADIPOR2, GIT1, SLC25A23, MAPK3, SELENOK, NIPAL3, RPS4Y1, LONP2, PCMT1, PTP4A2, GRHPR, AP2B1, WIPI2, PNPLA6, FSCN1, PPM1K, ZFHX3, DPP6, NICOL1, PLEKHA5, MT1E, GPC5, AP2M1, LIFR, TBR1, LIMCH1, COPE, MTCL2, RASSF2, EIF4G1, SOX5, YWHAH, NEUROD2, NAP1L1, ATP5MF, CNDP2, CLCN3, TMED10, RPL35, NDUFA10, SPOCK2, PIGT, ELAVL2, NDUFA12, NDUFA11, FGF14, UBXN6, SEMA4C, NFASC, CERCAM, TNRC6A, SNX29, TMEM248, OAZ1, GPX4, SEMA3B, ATP6V0D1, PPP1R16B, EEF1D, SDHC, PAQR6, RPL31, RHOBTB3, UBE2B, RAB6B, PIGQ, LUC7L2, ALDH7A1, SLIRP, MICOS13, ATP6V1H, MID1IP1, ACTR2, ARHGEF7, CGGBP1, FOXN3, MYT1L, ANP32B, AGAP3, OST4, TAX1BP1, MAN1A2, TUBB4B, MKLN1, FIS1, TXNL4A, SCG3, ARFGAP2, C1orf115, SOX10, SELENOW, SMARCA5, AAK1, COPA, FTH1, CST3, MAP1A, SSBP3, CPEB3, PDE1A, FGF1, ATP6V0E2, SYN1, COX7A2, CLDN11, BOK, EID1, STXBP1, CHKA, LIPA, SERF2, RPS13, PRKCB, P4HB, COX7A1, EPN2, TM9SF3, SF3B2, PHPT1, ASAH1, ABAT, IFITM3, TXN, MARCKSL1, PAIP2, SPAG9, TCEAL4, FBXL17, RPL18A, TMEM151B, SVIP, SLC6A8, RNF145, VDAC1, DYNC1LI2, RPL39, QKI, IGF1R, NCOA1, IDI1, PLXND1, PSMD3, RPS19, EEF1A2, MT-ND4, ASTN2, NME1-NME2, NDUFB4, HNRNPA0, RAB11B, CAMSAP2, PACS2, SELENOH, SLC39A11, AKAP8L, HSP90AA1, PRKCZ, OGA, PTPA, PPP3CB, LMNA, AP1B1, GABARAP, CYC1, MT1F, PCDHGA1, HEPACAM, TANC2, SCN8A, ATP5MK, CCT8, UCHL1, GABRA1, DDX6, APOE, CCNY, CACNA2D1, GJB1, TBC1D12, ZBTB18, DSCAML1, MAGI2, APOD, RAB1A, DAG1, CFL1, NPTXR, TUBB, RPL27, ATP1A1, MAP2K4, NDUFAF8, NDRG3, ARIH1, PSD, GALNT15, UQCRQ, PFDN5, RGMA, DAZAP2, CDK5R2, PRKAR1A, NFE2L1, RPL23A, AQP4, SRI, ENHO, TYRO3, DYNC1I2, EIF4G2, UQCRB, CAMKK2, HAGH, ARHGAP21, FHIT, SH3BP5, ATP2C1, FARP1, STMN4, ERMN, ATOX1, ADIRF, NBR1, SREBF1, MAGED1, ELAVL3, DHCR24, PRRT2, ATPAF1, PALM2AKAP2, FBXL16, RYR3, GABRB3, HSPA5, DRAP1, TIAM1, CHGA, SPPL3, ZBTB20, ENDOD1, SLC25A3, DPP7, ANK3, WNK1, AUTS2, PCSK1N, WIPF2, BAP1, USP47, RPS11, TCFL5, RNH1, RPL3, ERBB4, CCND2, BMERB1, NLK, GAP43, RPS14, TAFA5, FAM171A1, FAM107B, TNPO1, MTPN, ITM2C, EIF4A2, LDHB, PCDH7, DOHH, ERH, PLIN3, SMG5, SLC6A17, MOBP, GABRG2, ZDHHC14, LRRC8A, COPRS, CBX5, TIMM13, ERI3, JADE2, RAP1A, FAR1, TPI1, BLCAP, RHOG, ATP6V1B2, FAM131B, ALDOC, CD99, PTK2B, SLCO5A1, ATRN, CDIP1, STOML1, NEGR1, SMAP2, NDUFV3, USP33, HNRNPD, ATP1B1, APLP1, TLE4, ATP5F1A, BNIP3L, SLC8A1, MAN2A2, SYNJ1, LDHA, MRPL20, RALY, CAND1, TRIP12, PHYHIP, ACADVL, PSMB2, SNCA, FKBP1A, ADORA1, RPS26, CAMKV, ATP2B2, VAMP3, CCK, KIF1A, SCRN1, YARS1, MAFG, HGS, SRPK2, SCN3B, NAV3, CDK13, CAMK2G, POMGNT1, SSU72, PDXDC1, MT-ND5, EDF1, ZNF483, CCM2, DUSP8, BAD, ARGLU1, PDZD2, MPHOSPH8, SYN3, PKD1, VPS41, YWHAE, LARGE1, YWHAG, ENTPD6, PPP1R1B, TSPAN3, ARL8A, POLR2E, BASP1, OPALIN, MICU1, CDKL5, SOD1, AFF3, MT-ND4L, PSEN1, MSRA, RPL10A, EVI2A, DCLK2, MRFAP1L1, PRKAR1B, YY1, EEF1A1, NMT1, TMX4, SPINT2, SARAF, PURA, ACTN4, SAMD4B, NKX6-2, MYO5A, YWHAB, SNCB, NDUFAB1, UBTF, B3GAT1, NPDC1, ASPA, RPL15, FXYD1, GRIN2A, NPC1, NOVA1, MAP1LC3A, SAP18, ST8SIA3, PRR18, BEX1, REEP5, PTMS, CDK14, ACSL1, LGI3, EIF1, SLC25A4, GRIN1, OS9, HAPLN2, SERBP1, FNIP2, FAM131A, NRG1, TPRG1L, TMOD2, NUPR1, SUMO2, ATP6V1G1, SYBU, MYL6, MRPL41, FMNL2, DGCR2, AMPH, RPL36A, KIFC2, METTL26, ARHGDIG, MXI1, GNAS, KIAA1549L, KANSL1, SEC11C, IP6K2, ZMAT2, OPTN, JTB, FEZ1, RAP1GAP, ADD3, LSM4, RPLP1, RUNDC3A, ADNP, HIVEP2, DLC1, PIM3, CRTC1, USP22, RNF141, UQCR11, YLPM1, SERINC3, RPL38, TPPP, KRTCAP2, CCT3, KHDRBS3, TRIO, ATRNL1, XIAP, N4BP2L2, FADS2, CAPRIN1, RAB21, ADD1, CYRIA, NDUFB9, IGIP, UBQLN2, NKAIN2, SNU13, CDC42, HLF, DBI, PPA1, AP2S1, ANK2, SYNJ2, FTO, GDA, TBCD, SLCO3A1, HECTD1, DDRGK1, PSMD2, ATRX, TMEM9B, CIAO2B, PKIA, CREB5, RAPGEF5, CPLX2, PTPRN2, KAZN, COXFA4, AK5, BAIAP2, RPS25, CARHSP1, ARPP21, PPIB, PRRC2A, GDI2, PSMB5, ATP5MG, PTEN, RHBDD2, BHLHE41, NDUFV2, DAD1, MARK3, ARLN, GADD45GIP1, RO60, AP1M1, RPL37, CEP170, PGAP4, CSRP1, BIN1, PPP1CC, DYNLL1, ZSCAN18, TSC22D1, ENC1, TMEM130, NDUFA1, MDGA2, FUT8, TTBK2, RNF187, NPLOC4, RAD23B, GDI1, CHMP2A, LARP1, MIF, SLCO1A2, BAIAP3, SYNM, MAML2, KCTD17, NUDCD3, SLC48A1, EIF5, MDH1, EPB41L3, PPP2CA, HNRNPL, MRTFB, HSPA2, KLF13, ACYP2, ATP9A, DYSF, SYNPR, PREPL, AP2A2, ACTN1, PUM1, MEGF9, FXR1, SYT7, APPBP2, BTBD8, VDAC3, SSBP2, NFKBIA, TMEM59L, NDUFB2, FKBP2, HNRNPUL2, NDFIP1, C9orf78, OAT, SRSF4, AK1, CASKIN1, AHCYL1, LTAP1, NCS1, CACNA1A, BBOF1, RAB40B, MICOS10, ZNF706, TNK2, SFPQ, ATP5F1B, NDUFS1, TPPP3, SCD, MAPK8IP2, DAAM2, RAC1, TOMM20, EMC2, LRIG1, LDLRAD4, STARD7, NUDT3, NAA10, WFS1, ATP6V1F, PTN, RPS27A, RCN2, BLTP1, PTOV1, DTNB, ABCA3, HRAS, B2M, SPCS1, VCAN, CALM2, PTPRG, PKM, AARS1, GRIA3, CYFIP2, SLC17A7, MRPL28, NUCB1, PAK3, ANAPC11, SPIDR, TSPAN7, PIP4K2B, RPS2, MAST4, KPNB1, RNASEK, PFDN2, SLC12A2, RNF144A, RTN1, PRKACA, EFR3A, ELOVL5, ENO1, CSNK1A1, CRMP1, ZCCHC24, ZEB2, SPART, CRYAB, SYN2, AAMDC, DIPK1A, RABL6, BSCL2, FGFR3, PSMB6, SNRPD2, BPTF, GFOD1, PCNP, CAPZA2, KCNJ10, TOMM7, ARPC2, ANXA11, CACNA2D3, CACNB2, NDUFB8, HK1, STK25, RABAC1, GNAO1, OPCML, NAP1L2, PSAT1, LY6E, ARRDC2, ANXA6, EPB41L2, MYO18A, SRSF3, GMFB, PMP2, NACAD, LAMTOR4, ROGDI, UBB, SHTN1, SNTG1, FAM171B, P4HTM, MYO10, LAPTM5, SNAP25, LRP1, CELF4, TGOLN2, MRPS26, CAP2, MAPK8IP3, ZFP91, SF1, SMG7, ASPHD1, SCYL1, ENO2, NENF, CDK18, CTNNA1, NCALD, UBE2R2, SPTAN1, RPS7, NDUFB1, LAMTOR5, FRMD4A, EFHD2, CCP110, TPP1, PFN1, CHL1, BCL6, SESN3, CLIP1, WDR45B, PHLDA3, ZMYM2, ITGB8, CREG2, SUGP2, STX1A, IRF2BP2, CTTN, FBXW5, NME1, NDUFA5, RPL26, COX8A, CTDNEP1, DYNLL2, SPIN1, CYB5R3, SV2B, RPRD1A, POLR2F, AMD1, SEC61A1, RASGRF2, CNTN2, ALCAM, PRDX1, MAPK9, PRKG1, ZMAT3, PI4KA, HNRNPH3, KIAA0232, NUDC, STX12, MACROD2, ZNF536, PLS3, TCEA2, RPL5, CLSTN3, SON, PAPOLA, RPS3A, TPT1, HNRNPA2B1, MRPL51, BICD1, PTPRS, KIF13B, GRINA, HNRNPUL1, PTMA, SLC35F1, PEG3, PLAAT3, VWA1, FKBP5, ILF3, ESYT2, RHOT1, ACTB, DDX24, COX7B, CRYL1, IQSEC1, KBTBD6, CNP, RPS10, H2AZ1, ASIC2, EPHB6, RPL21, RAPGEF3, PLP1, HTT, KLHL32, GHITM, RBM6, NELL2, SBNO1, RB1CC1, MYL12B, SQSTM1, RPL12, GLTP, RETREG1, DACT3, TXNIP, DICER1, PRPF8, HES6, SREBF2, RPL22, ATP6AP2, SUMO3, PRKN, COX4I1, PLXNB1, METRN, DCXR, RPS24, MORF4L1, PPP2R1A, GPR162, ENAH, SSR1, NDUFV1, GOLGA7, LMBRD1, PCBP4, TECR, SDHA, TMEFF2, ARHGDIA, TMSB4X, ARL6IP5, UQCRH, MT-CO1, C18orf32, GPS1, LRRTM4, NALF1, CHPT1, ACTR1A, TMA7, VSNL1, ZNF365, CPE, HNRNPK, GRIPAP1, PGRMC1, RBFOX1, MAP7, RPL32, SCAMP5, HNRNPC, CCSER1, ARL6IP1, CLU, TNR, ZNF428, RPL13, PDE2A, MT-ATP6, HNRNPA1, SERPINB6, NONO, C14orf132, PRDX6, FRRS1L, NCAM1, ANLN, TRIM44, NUCLEOLIN, RPS12, ASPH, SCOC, CAB39, ITGB4, GATM, RPS8, PPM1B, RBM39, LPP, ARF1, MT2A, DIP2C, PLCD3, MYL6B, RPS10-NUDT3, CD47, CDH13, DGKZ, MBNL2, CELSR2, PADI2, NRXN1, CDC37, MLC1, PAK1, ANKRD40, CACNG8, KLHL5, ATP5F1E, VXN, CA11, RPL36, RAB11FIP3, SCN2A, GRIA2, FUT9, CX3CL1, NEFM, RPL4, CLTB, MBD5, SH3D19, MACROH2A1, NDRG2, ADAP1, PPFIA3, ZNF358, ZNF652, DDAH1, CADM2, PTGDS, ATCAY, PYGB, IL1RAPL1, EPS15, PRKCSH, PDE1C, NAP1L4, MLLT10, DNAJC5, IQCK, TUBA1B, BCLAF1, HSPA12A, RPS23, KCNMB4, DYNC1H1, CORO2B, NCAM2, FASN, CFL2, MEF2A, LGALS1, MAGI1, RTN3, RPS21, RPLP2, NCKAP1, WASL, CDC34, PPP1R9A, KCNJ3, PPFIA2, HLA-C, PNMA2, NDUFB10, IPO7, NPC2, PPP1R14A, FAM53B, OGDH, STK39, LAPTM4A, HPCAL1, USF2, SEM1, DDX3X, COX5B, PFKP, GPR37L1, MEF2C, DKK3, SYNPO, ACO2, STUB1, WDR83OS, MAG, RNF167, PDE4DIP, NARF, DGKG, H3-3B, DDB1, ACTG1, KCND3, ASPNAT, NPAS3, TNRC6C, DAB1, C12orf57, PTK2, COMT, ZKSCAN1, KCTD2, CLCN4, TMEM63A, CDK17, RNF13, NDUFS5, PTPRZ1, AGTPBP1, PPP1CB, PRRC2B, PPP1R7, MAPK8IP1, TSR2, GRID2, TMEM165, TAF10, SCARB2, PNISR, NLGN1, RPL17-C18orf32, CERS1, MT-CYB, PHACTR3, GNAI1, KCNQ2, ZBTB4, PNMA1, DNER, EIF3J, NDUFS3, DHCR7, COX7C, SEC62, ZFTRAF1, CRIP2, FAM20C, HMGCS1, CLPTM1, MGST1, CPLX1, HABP4, EXOSC6, DOCK3, RNASE1, BSN, NAPA, SRSF5, IPO5, KEAP1, KCNIP4, WASF3, GSPT1, RPS27L, LSAMP, PGK1, FXR2, TUFM, EPB41L1, IL6ST, DDIT4, RPS16, DCAF6, RBX1, ADD2, SPOCK3, YPEL5, CERS2, RPL7L1, MZT2B, PGM2L1, USP54, CDK5R1, DDX5, FBXW4, CD99L2, PACSIN1, GLS, PREX1, ZBTB38, HSP90AB1, KLHL2, MTURN, FLOT1, ARF3, ABCA2, PAPSS1, SAT2, HIP1, MAPT, CYTH1, COTL1, ECHS1, SELENOM, BRSK1, NLGN2, POLR2I, ELOVL1, MAPRE2, TMEM160, B4GAT1, SLC27A1, SLC4A10, OLIG2, LRP1B, TMEM132B, PCGF5, EFCAB14, ARFGEF3, CUTA, NABP2, KIF21A, CNRIP1, KIF2A, DSE, SUPT6H, HLA-A, GLDN, CAPZB, COLGALT2, LUC7L, PPP2CB, CCDC88A, NDUFA2, ZFP36L2, STOX2, SESN1, CYRIB, S100A6, UBR3, BEX3, ATL1, IGSF21, TTYH1, TMEM9, DCAF8, ADAM11, UBE2E1, GABRB2, PABPN1, SORBS1, DNM1, WSB1, TMBIM6, ARHGAP32, CAMTA2, GNPTG, PSME3IP1, PPIA, CHD4, PSD3, DAPK1, FBXO44, BAALC, APOLD1, RDX, HSPB8, RAP2A, TOP2B, YWHAQ, ADGRB3, MRFAP1, BCAR1, SHROOM1, TUBB2A, PAFAH1B2, CEND1, SLC20A2, CNBP, TRIM9, TLE5, ACER3, RAMP1, HEPN1, ARPC5, PSMC5, MRAS, NARS1, RHEB, MMP24OS, DIRAS2, HINT3, PDK4, AP3D1, OTUD7B, CD63, KIF5A, SLC22A17, SGTA, PSMC3, OGFRL1, ZFR, LTBP3, PRPF6, PSMB1, DENND1A, PLD3, ANP32A, MTDH, CLMN, ABR, CARNS1, TENM2, RAB5B, RPL19, PFKL, C19orf53, PUM2, RNPS1, ANGPTL4, AGPAT3, SERP1, PTTG1IP, ATP5IF1, ZMYND11, CKB, HNRNPAB, EIF3K, UBE2D3, UBE2V2, PFN2, TCEAL3, KLHL24, YWHAZ, PPP2R5C, HDAC5, GABRD, SLC1A2, OTUB1, LONRF2, STAG1, GNL1, RBM25, UBE2M, HDAC11, DSTN, ITM2B, RPL7, TSPYL1, GLG1, PSIP1, IPO13, TRPC4AP, PRUNE2, ZNF609, FUS, NDFIP2, UBE2G2, IRS2, UBE3A, TOM1L2, DYNLRB1, TTC9B, UBA52, PNKD, TRPM3, HADHA, NAPB, WDR13, CAMK2B, MEF2D, PINK1, PIN1, SRP9, CPEB4, INSR, PI4KB, SPCS2, TMEM205, ADAR, JUN, COX6C, LNPEP, ARPP19, PHC2, AIF1L, FRA10AC1, GLUD1, ZC3H13, CTIF, TSPYL4, MLLT11, PEX5L, POMP, IP6K1, C1orf198, CENPB, DYNC1I1, CAMK2D, NDUFS8, DMTN, SYNGR3, PPP1R12A, UBA1, RORA, CDH20, JAM3, PPP3CA, TCP1, PLEKHM2, SMARCA4, SUN2, ITFG1, NSD3, NDUFB7, IDH2, NDRG1, DOCK1, RPL24, NUCKS1, RPL41, DPYSL2, PBX1, NPTN, HSPB1, GPR37, GAMT, RAD23A, ATP2A2, HSPA8, PCM1, MAP4, RPL18, SH3GLB2, TAOK3, BRK1, ATP5PF, ATG13, GAB1, EIF3I, SIK2, SLC44A2, CSNK2A1, WAC, RCAN1, TKT, MPRIP, RPS27, CDC42SE2, HNRNPM, DDX17, CAP1, RPH3A, RER1, KDM2A, UGT8, RALGDS, SMYD3, PPP3R1, RPS6KA2, C1orf216, RPSA, CHST1, RIMS3, CLCN7, SRRM2, ARAP2, ACSL3, HNRNPU, MT-ND3, TSPYL2, PMEPA1, INA, MYO9B, SIRT2, DNM2, BRI3, TBL1XR1, GOT1, SYNGR2, CDC42EP1, RAB6A, WDR82, CDS2, CTSD, PALM, PTPRF, SLC6A1, PPIG, RNF130, DPP10, CHD5, DEAF1, MGAT5, SLC39A10, ADCY1, ERP29, ATF4, DPYSL5, ANXA7, HIGD1A, MAP2K2, SYT1, CCDC92, INPP5F, UBE2H, KIDINS220, HDGFL3, YPEL3, NDUFS2, CACNA1C, SRCIN1, PTPRA, RAB11FIP4, USP7, PMVK, CLDN5, KIFAP3, ABHD12, SLC7A5, ZNF24, CUX1, NDUFA13, PDE4D, PRNP, NECAB1, TMBIM1, RPL35A, UBL3, MAOB, TRIR, CHMP4B, TMTC2, PUF60, CLTA, PSMD13, KDSR, MYCBP2, EEF2, TERF2IP, SLC9A6, SH3GL2, PLLP, VPS4A, TSPAN5, SCN2B, ILK, CNTN1, BCAS1, SELENOP, CHN1, SLC25A6, PTPN11, FAM219A, SSH2, TAGLN3, CDC50A, GSN, PITHD1, ELL2, NFIC, CHMP3, KIAA0513, EPM2AIP1, TAOK1, RAN, THY1, MT3, LZTS3, DLGAP4, NOP56, DNAJC7, HINT1, SERPINI1, SYT11, NMNAT2, TTC1, H1-10, MT-CO2, CD44, UGP2, NEFL, SGCB, CADPS, GAPDH, POGZ, UBXN1, DHX30, PCBP2, CELF2, IST1, WASF1, RPS28, LUC7L3, SLC6A7, TMCC2, SERINC1, LRRC4C, UBE2N, ATP2B1, TMEM87A, DCLK1, HECTD4, PRMT2, CTXN1, GPATCH8, EIF4A1, MBNL1, CAMK2N1, A2M, MAPK1, ELF2, PRKACB, TMTC4, NFIX, GRK2, UQCR10, CSMD1, PON2, HFM1, IGSF8, NCKAP5, TMEM245, CALR, DNAJB2, AIG1, ATP6V1E1, WBP2, ALDH6A1, FOXK2, ZCRB1, PSMB7, ATP13A2, ROBO1, RPS20, RACK1, HACD3, STMN3, COX7A2L, RPS9, EIF3L, LARP6, BCAN, NUDT4, ARFGAP1, KIF3C, SDF4, ATP8A1, CSRNP3, TLN2, SORL1, GPM6A, ATP5PO, HSPE1, TMX2, RNF11, SEZ6L2, MAN2A1, TOLLIP, ANKH, C1orf122, HCFC1R1, RPL17, CANX, LMO4, GUCY1B1, PLEKHH1, ELOB, SMIM29, WSB2, FCHSD2, YIPF4, MBOAT7, RTL8C, CPT1C, ANKHD1, CKAP5, CACYBP, LITAF, ERC1, PIP4K2A, MT-ND6, TPD52L2, VPS51, LANCL1, ATP6V1D, PMP22, MCF2L, SCD5, CTNNB1, VIM, PCDHA1, KALRN, PSMB4, WDR47, SHISA4, RAB11A, RTF1, GUK1, ERBB3, HNRNPR, MDH2, EVL, ARHGAP35, HHATL, TCEAL2, ELK1, ATP6V1A, KIF1B, KIAA1217, PJA2, CD74, TMEM59, CTSB, MAP2K1, NAP1L3, SCAND1, DNAJA1, PHGDH, CCT7, ANKIB1, SIPA1L1, UBE2L3, ATP6V0B, TPM3, SAR1B, ANKRD12, NPM1, RPS17, NSG2, AURKAIP1, DCTN1, RUSC2, EDIL3, ABI2, GPX1, TECPR2, MED15, LPAR1, MRPS21, COPS9, STMN2, UBA2, EEF1B2, CNTNAP2, PLXDC2, HDLBP, SDC4, CD59, PTPRN, TMEM14C, RPL9, MTMR10, PLEKHA1, CHCHD2, GDF1, SYP, HNRNPDL, NDUFA3, SLC38A2, PSMD4, CNDP1, TMEM259, OSBP2, SNAP91, DIXDC1, HMGB1, ALDH2, RPL23, PRDX2, BCAP31, NSF, NCOA7, PRXL2A, SASH1, GRM5, FBXW11, RAB3GAP1, EIF5B, NDUFS6, CDC42BPB, ITGAV, ATP5MC2, PPP1R9B, ARL8B, UNC13A, UBL5, HSPA13, FKBP4, FAM168B, RPN1, QDPR, AHSA1, NIPA1, PPP2R2C, CCDC85B, RPL10, AKAP6, SUN1, SEC14L5, SOBP, PEA15, NISCH, RBFOX3, NCAN, TSC22D3, TIMP2, VAMP2, MAP2, CABP1, GOLM1, BRSK2, TCF4, RAB3C, WDFY3, RGL1, APOL2, LY6H, ROMO1, KIAA1191, HSBP1, FBXO2, MZT2A, CLIC4, GRM3, PSD2, RCAN2, IDS, IFI27L2, RPS18, ARL2, HIF1A, FA2H, DLG4, ATP2B4, SEL1L, PSMD8, NPTX1, PIK3CB, CNTNAP4, KIF3A, HP1BP3, FBXO11, CHCHD3, ETFB, APC2, DENND5A, NEDD8, TIMP3, GABARAPL1, CHCHD10, GRIA1, BBLN, MICAL2, ZFAND5, ASAP1, BACE1, XRCC5, MARCKS, AUP1, SH3GL3, ATP5F1D, BBX, CD9, SF3B5, GNAI2, ADGRB2, GNAZ, RAB7A, SLC24A2, CIRBP, ATP5PD, GFAP, CSNK1E, GABARAPL2, BTBD3, MCRIP1, HADHB, TRMT112, TUBA1A, HIPK2, SUPT16H, SSR4, NRSN2, H2AZ2, IFT43, TACC1, CLCN6, C3, S100B, CA2, RSF1, TEF, NRGN, MAP7D1, INF2, SND1, ISCU, DSTYK, CD81, PCBP1, PPM1A, RYR2, ARHGAP23, KBTBD11, SAMHD1, ADGRG1, SCCPDH, FXYD6, MGST3, ANKS1B, GPRC5B, TNRC6B, DIRAS1, ATN1, UBXN4, ITPK1, TF, RDH11, RPL27A, MAP1B, STAU2, MYLK, NDRG4, FKBP8, HBA2, CYCS, RANGAP1, VTI1B, BTF3, UROS, PABPC1, BRWD1, ARHGAP1, CTNNA2, SPP1, MRTFA, CHLSN, APLP2, MT-ND1, RPL37A, COX14, MT-ND2, NOP53, SLAIN1, TMEM219, COPS6, EIF4B, SIK3, SELENOT, ARF5, KIF3B, NUMA1, USP11, MIGA1, SPARCL1, LMTK1, GABBR1, SYT4, RPL14, RPL36AL, SCN1B, CADM4, FEM1B, PEBP1, LAMP2, PET100, CCNI, GIPC1, DDR1, HNRNPA3, TTLL7, TSR3, THRA, NAV2, ENPP2, TMSB10, SCRG1, GNB1, HSPA9, KMT2A, PCDH17, COMMD6, RHOA, BRI3BP, APBA2, PPP2R2A, ATP6AP1, TRIM37, SUB1, RAD21, S100A13, AKAP11, ALKBH7, CAPNS1, GDE1, CDH2, SV2A, KPNA6, MED13L, TMEM258, AMER2, RPS15, TTYH2, GABBR2, PRRC2C, RPS4X, RPL7A, CAMK2A, PNMA8A, SCG5, NDUFS7, PLPP3, MTSS1, VAPA, MT1G, GNAQ, OCIAD1, MAP1LC3B, GPM6B, NEO1, DCTN2, APMAP, SF3B1, GOT2, FAIM2, MAPK10, ADGRL1, CXXC5, PLA2G4C, GALNT17, RPL13A, NAT14, MYRF, TMEM132A, TBCB, RETREG2, NDUFC1, PICALM, SPTLC2, ATXN10, MT1X, ASH1L, NFE2L2, LAMP1, FGFR2, CYP27A1, GRSF1, NDUFB6, NUAK1, GRIA4, PSMA7, TM2D3, PPDPF, CLSTN2, UBE2Z, COX5A, LAMTOR1, GPRASP1, KCNB1, FXYD7, GSTP1, KNDC1, ALKBH5, RGS4, KIF5C, FRMD5, NCDN, HERC1, MTCH1, MORF4L2, LHPP, MBOAT2, SSNA1, ENSA, LYNX1, EIF2S2, NELFB, GPBP1, RAB3A, RABEP1, DTX3, GRB2, RPS5, CALM3, PDCD6, NRXN2, PGBD5, NRXN3, NLRP1, FTL, KCNC2, RHOB, CMPK1, SERPINE2, ARNT2, MAL, SEMA4D, SGK3, RNF208, CBR1, FAXDC2, RPS6, PDXK, ATP5MC1, IGFBP5, SIRPA, FDFT1, RFFL, FHL1, RHOU, KANK1, CLSTN1, ATXN7L3, ANKRD10, GNB2, CDKN1B, NME3, RABGAP1, UBE2K, MTUS1, CLASP2, FOXJ3, ELAVL4, LMO3, VPS28, SMARCA2, PSAP, LRPAP1, TUBA4A, APBB1, WWOX, ABLIM2, GPS2, ADCYAP1R1, CDIPT, ZMIZ1, BLOC1S1, MT-ATP8, GLUL, ATG7, HDAC4, IQCJ-SCHIP1, EIF1AX, MT-CO3, HTRA1, DSCAM, TPRN, ARHGEF4, SYNGR1, NACA, BEX4, PIK3R1, STXBP5, RPL6, TM9SF2, ATP1B2, RPL8, TALDO1, DHFR, FAM217B, ST13, IFITM2, CYP51A1, GPC1, GNG3, PCLO, SHISA5, PAFAH1B1, ARMH4, AKT3, ATP6V0A1, SH3BGRL3, NRDC, SNRNP70, PNMA8B, TUBB2B, FOXO3, MSI2, NUDT21, RAB14, PDZD4, KLHDC3, AGBL4, MATR3, LINGO1, HECW2, KTN1, ZNHIT1, MOAP1, BAZ2B, BCAS3, ENOX1, TSC22D4, STX8, AGT, CDKN1C, CSTPP1, OMG, HPCAL4, CTDSP2, HSP90B1, PER1, MAGED2, AZIN1, OLFM1, RPS3, MFN2, REEP2, ARPC4, RRBP1, RRAGA, MAST3, CASC3, SLC12A5, SAMD8, TPM4, ERLEC1, PSMB3, IPCEF1, ZDHHC20, REEP3, RPL28, NBL1, SULT4A1, SORBS2, FBXW7, DOC2A, HMGN3, CADM3, PLEKHB2, APBB2, SLC8A2, SPRYD3, ATP6V1C1, MPC1, JUND, RUFY3, NDUFB11, API5, LPGAT1, SPARC, OXR1, G3BP2, EWSR1, CEBPB, KIF1C, NAA38, SKP1, CNN3, CASKIN2, FADS1, COBL, EFHD1, NRCAM, COX6B1, RAB10, PTBP2, PSMD1, HSPD1, CLDND1, ROCK2, MLLT6, TPD52, RGCC, TTC3, MOG, RBFOX2, MFSD12, CNKSR2, ZBTB16, SRP14, CTBP1, RASD1, ATXN1, TBCA, C11orf58, FBXL7, DNAJC8, PDP1, KIAA0930, STMN1, POU2F1, ATP5MJ, NRG3, RAPGEF2, STAG2, DPYSL3, PTGES3, RPLP0, RAB2A, EPN1, RTN4, PAQR8, KHDRBS1, RPS19BP1, COX6A1, SLIT1, GSTO1, NCKIPSD, KLC1, TRIM28, PPT1, SORT1, SNX3, NHP2, TMEM144, ATXN7L3B, SET, HUWE1, AQP1, TP53INP2, SOD2, CBX6, NTRK2, RTF2, SUPT5H, CTSF

Column: 41467_2024_54715_MOESM6_ESM.xlsx-Sheet1-Gene_name
Genes (1335): DGKZ, MT-ND3, SERPINI1, ACADVL, THRB, VSTM2L, TM9SF2, SNX10, LONRF2, SCOC, RHOB, RPL27A, NDUFV2, BASP1, FMN2, CPT1C, FAIM2, FTL, FLRT2, RPL35, PCMT1, VGF, RPS27A, NDUFS2, UQCRB, BMERB1, QDPR, H3-3B, MBP, CAP2, KIF1A, RPL38, FBXL16, SUGP2, MRPL41, SATB1, HSPH1, MTPN, CLDN11, OPCML, CLSTN2, KCNA2, RASD1, NDUFC2, CPNE5, PARK7, ARHGEF9, MT1X, CLSTN3, CMAS, RPL18, MYCBP2, CTNNA2, NME1-NME2, NAP1L4, LRRTM4, AARS1, AHCYL1, UGP2, MYL12B, SYT5, PACS2, CDKN2D, PNMA3, SELENOP, FRMPD4, DMD, SCRN1, PIP4K2B, PTPRS, VDAC3, RHEB, MRFAP1L1, VPS28, MT-ND2, CALY, DLGAP4, ZER1, PPP3CB, NDUFA11, RPLP1, OPTN, SYP, FGF14, CACNA1B, CELF5, NOVA1, ARPC2, ARPP19, ATP2B2, NARS1, RGS4, RTN1, TMEM132A, UBA1, RETREG1, CHCHD10, SYBU, RPS3A, PIP4K2A, MAST3, RBFOX2, GPC1, NUDT21, FTH1, ATP5MC3, CDC37, VDAC1, SNU13, METRN, NCEH1, TSC22D4, LGI4, PDZD4, MADD, UBC, ATP8A1, LIMCH1, TBR1, CLCN3, RPL15, RPS29, STOML1, NFIC, RCN2, CAMK1, MATR3, CLDND1, BTBD8, NAA38, PRRT1, RPS15, ENSA, TIMP3, DYNLT3, MAPK10, NCKAP1, NDUFA1, SNCB, KHDRBS3, STMN1, PRKAR1B, SKP1, ELK1, SPP1, ATP6V0D1, TTYH1, EPB41L3, USP22, RPL41, SCN8A, PPP2CB, RORA, EIF4G2, RPL36A, CLIP3, NRN1, MAP1LC3A, FSCN1, CDK5R1, NICOL1, ITM2B, NDUFC1, ACTG1, PLCB1, MRPS21, NUAK1, MT3, PNMA8A, TMEM160, CAMK2D, NFE2L1, RNF220, RABAC1, SVOP, SPOCK1, ELMOD1, CHL1, TCF4, DYNLL2, NEFM, GRM3, YPEL5, AP2M1, DNAJC5, JPH3, ACSL6, NEUROD2, TNR, AK5, ATP6V0E2, KIF5C, MZT2B, TPP1, GPR37L1, SRI, FKBP8, TPRG1L, CEND1, DPP10, FRMD5, KIFC2, DHX30, CAMK2A, LY6E, CHD5, PHF24, RUFY3, DBI, FRMD4A, CANX, RPH3A, PGK1, MZT2A, CDC50A, SRCIN1, PSD3, NDUFB4, FKBP1A, PHYHIP, TMA7, GDAP1, PRPF19, HECW1, GPM6B, SNRPN, CTIF, GOT1, RPS17, EDF1, TPPP, SCG5, PFN2, APC2, KCTD1, GRAMD1B, PPP2R1A, SLC1A3, TMED10, INPP5F, MAPK1, TSPYL1, NECAB1, FAM107A, DYNC1H1, CACNA1A, LRPAP1, CTSF, ATXN10, SCN2B, AKAP11, NEFL, CLCN4, CCDC85B, MT1E, NDUFS5, PLEKHB2, SPRYD3, SERINC3, WASL, MAP4, RTL8C, ABLIM1, MAGI1, SEMA6B, PAK1, HS6ST3, TUBA4A, GDF1, GRIA1, ARF5, RPS5, STXBP5L, BNIP3, FOXP1, OGA, PITPNA, RPS28, RPL31, EIF4A2, ZBTB4, KIF21A, HNRNPDL, TUBB, CRMP1, GRIN2A, EEF1A2, SCN2A, HK1, NIPAL3, ADGRL3, PGRMC1, PEBP1, HNRNPA2B1, RPS8, RPS25, REEP2, PGM2L1, EVL, APOL2, PRKCA, SNPH, CPLX2, ADCY2, SRP9, EIF1AX, TMSB4X, SYT11, RPS21, RHOBTB2, SCD5, PRKCG, ACTN4, RPSA, NAP1L3, NISCH, HLA-E, ZFAND5, DNER, DYNC1LI2, INA, TAX1BP1, GRINA, CD59, DSE, RPS13, SCARB2, PAK3, SHTN1, LAMP2, SMARCA2, RYR2, EPHA4, UBE2M, KCNMB4, EDIL3, ATP6V1A, RPS10, MAL, NCALD, SLC24A2, HIGD1A, MAPT, COX7C, AAK1, PDXK, DTNA, LRRC8A, SNN, GPX1, PFN1, PEG3, NBEA, ATP5MK, NAPB, TLN2, RPS16, NMNAT2, PRXL2A, ADGRG1, UBE2K, ERBB4, LGALS1, SECISBP2L, TOMM20, KIAA1191, RPS7, CPE, GABRG2, UBE2V2, PDE1A, DCTN1, C12orf57, LMO4, RPS10-NUDT3, ATP5IF1, MLC1, TNRC6B, CIRBP, SPPL3, ENO1, RTN4, CHN1, NUDT4, GDA, APMAP, GDI1, PRKAR1A, SESN3, CDKL5, TUBA1A, ATP5MC1, HSP90B1, PICALM, SLC6A1, DST, RPS19, KCNMA1, PCDH9, GABARAPL1, PCBP1, NLRP1, EXOSC6, ATP6V1H, RPL9, TUBB4A, PRKCZ, GLUD1, PTP4A2, SNTG1, KIAA0930, MKLN1, GRIA2, RPL8, TUBB2A, HSP90AB1, TNRC6A, TCF25, PGBD5, ACTN1, GADD45GIP1, CAMK2N1, AGAP3, HABP4, EEF1D, MYT1L, VAMP2, ATP6V1G2, FAM217B, SLC2A3, BAIAP2, SV2A, DNAJC6, FBXO44, VIM, B2M, RPS18, NCAM2, KCTD2, RAP1GAP, IPCEF1, RPS24, ATP6V1G1, TUBB4B, LMTK1, KIDINS220, BEX1, NDUFA5, RIMS3, MDH1, FGFR3, LZTS3, ACOT7, NDRG4, PHYHIPL, MAP4K4, HSPE1, ALDOC, PKM, FAM168B, DYNC1I1, DNAJA1, PRKCSH, BEX5, CALM1, LMBRD2, COX7A2, HTRA1, FXYD6, EFR3A, CMIP, ELMO1, SLC38A2, BRSK2, FBXW7, PFKP, MRTFB, HNRNPK, RUSC2, CYFIP2, S100A6, SNRPD2, CNP, ABAT, PTOV1, FRRS1L, CD63, KCNJ3, PDE2A, ATP6AP1, ELOB, APP, SNAP91, GABRB2, GPRASP1, LRIG1, MGST3, ANKH, SYT7, ATP5F1E, PREX1, ATP6V0B, ABI2, PCDH7, MORF4L2, SPARCL1, WBP2, ATP6V0A1, ENO2, TIMP2, NDUFB9, CAMK2G, SPOCK2, ADGRL1, PTPRG, RPL37A, AP2S1, GUCY1B1, H1-10, GABRD, RAB3C, GABBR2, AP3B2, SYN1, ATPAF1, PLK2, COPRS, SMAP2, ST8SIA3, OCIAD1, IFITM2, SPIN1, CALM3, KCNQ3, SELENOM, MAP2K1, PTK2, SERPINE2, MRFAP1, OXR1, RPS12, DOCK3, PDPK1, CLU, ATP6V1C1, GSN, EEF1G, RPL19, GPRC5B, PRDX2, RAB6B, PITHD1, NTM, ADAM11, PPP2CA, CDK5R2, RALYL, SYNJ1, SORBS2, NEDD8, ULK1, APBB1, PIP5K1C, PAFAH1B1, C1orf216, PLP1, GABRA1, CAMKV, RPS4X, CKB, DNM3, OAT, SUN2, ARHGAP21, PDZD2, FAM3C, RPL10, JUN, PREPL, TAGLN3, EIF1, NDUFS8, GRIN1, UNC5D, MAG, MIF, RAB6A, CRACDL, TERF2IP, GFOD1, SOD1, SLC17A7, CABP1, CACNB4, RHBDD2, DDX5, HIPK2, PTPRN2, ADGRB2, ATP1B2, PCSK1N, HSPA5, VSNL1, TMEM132B, ATP6V1E1, RPS27, MACF1, LAMP1, SLC25A3, KCNB1, CNKSR2, TTC9B, TTBK2, RPL10A, CTSD, R3HDM1, HSPA8, SCD, PNMA2, LYNX1, MAP2K4, SDC4, ATRNL1, ATP5F1A, NUDCD3, SNAP25, ATP9A, RPL37, STMN4, MBOAT7, BAIAP3, FARP1, RPL35A, HSPA13, SPTAN1, YWHAB, ABLIM2, NLGN1, NFASC, CRIP2, TCEAL2, COX7A2L, MARCKSL1, PSD, RPL34, FAU, GNAS, GRIN2B, MTURN, RNASEK, MYL6B, RIMS2, LDHB, INF2, CACNG8, SLC25A11, SIRT2, GNG3, ARL8B, PPM1K, CX3CL1, MICAL2, CACNG3, KLC1, APLP1, ID2, ENHO, YWHAE, ADCY1, OAZ1, STX1B, SLC12A5, YWHAQ, TESPA1, RPS11, NSF, GABARAPL2, SYT4, ITPKB, CAMK2B, BCAN, ATL1, DLGAP2, ENTPD6, MEF2D, PDP1, IL1RAPL1, NDRG1, RPL5, STMN3, SERF2, DIRAS1, AP2A2, DDX17, CCT8, SORT1, OLFM1, LGI3, AQP4, NDUFA3, PNMA1, MAP1S, RPS6KA2, PPP3R1, MAGED2, C1orf115, HSPA9, BEX2, CDC42, SLC25A12, MOAP1, PTGDS, BSCL2, NRSN2, JUND, CELF2, CLTA, RPL23A, STXBP1, ATP1A1, RPL29, KCNIP4, MAPK9, FLOT1, TMEM59L, HNRNPA1, DDX24, NTRK2, SLC6A17, ATP2A2, EID1, HPCAL1, SLCO5A1, APBA2, CELF4, REX1BD, CLSTN1, ARF3, TMEM130, ATP5MG, HECTD4, SH3BGRL3, G3BP2, SLC9A6, KNDC1, SRP14, IQSEC2, RAN, BLCAP, DDX6, NDUFA2, RNF145, CLDN5, SIPA1L1, NDFIP1, KIF3C, CADM3, PCDHA1, HSPB1, NSG2, KIF3A, P4HTM, UBB, CHGA, ASPH, MAPK8IP1, SH3GL2, AMPH, MAP1A, TOLLIP, COX5A, DNM1, ARHGEF7, HNRNPA3, SPTBN4, NRGN, CXCL14, TIAM2, MAPK8IP2, NPTN, NRXN3, HAGH, MYO5A, SYNPO, YWHAH, TACC1, H2AZ1, MLLT11, TTLL7, MLF2, SLC8A2, IQSEC1, RNF130, ZBTB18, PHC2, RPL21, PSIP1, NGEF, MORF4L1, GPI, PTK2B, GNB1, TMT1A, RUNDC3A, ATXN7L3B, PLEKHB1, CD81, EPB41L1, HPRT1, UQCRC1, NSG1, NDUFB7, CD99L2, NBL1, PPP1R1B, SIK3, PTPRF, PAFAH1B2, CCDC88A, GALNT9, KCNQ2, SLC22A17, HPCA, HSP90AA1, RPS3, CAMLG, ADD3, NCOA1, CRYAB, RPL24, DCLK1, COX7A1, NAP1L5, GNB5, GAS7, ENC1, CHRM3, MAP2, MTCH1, CLTB, ARHGDIG, CREG2, WWOX, NFIA, GJA1, GLUL, KCNC2, CDIP1, DDAH1, PSMD3, COX5B, LRP1B, GRIA3, RPL27, CA11, NDUFB8, SLC1A2, PNMA8B, GFAP, MOBP, CCK, SESN1, COX6B1, RRAGA, TF, TMX4, NPTXR, RAB11B, DPP6, FUS, MT-ND4L, STX1A, PTMS, HINT1, NCAM1, DNM1L, PALM, TLE5, CYP46A1, NACA, RPLP0, HPCAL4, PHACTR3, ST13, PDE4B, DOCK4, PPIA, REEP1, TRIM37, DCTN2, CACYBP, SNCG, RAB3A, UBQLN2, CLCN6, TMEM151B, ATP6V1D, THY1, CALM2, LY6H, COXFA4, YPEL3, PLEC, PCLO, EPHB6, LAPTM4A, CHGB, ACTB, RAMP1, NME1, SERINC1, CAMTA1, GABBR1, PTN, ABHD12, ARF1, DCLK2, DTX3, ABCA2, PPA1, PRKAR2B, ARHGAP44, NUDT3, CDS2, NALF1, RPLP2, CADPS, IGIP, SEMA4C, SLC25A4, YWHAG, DSTN, ATCAY, PKP4, ALDH2, B4GALNT4, LMO3, SSBP3, RGS7, BSN, DCAF6, PINK1, NEBL, NPDC1, LDB2, CTNNA1, ARPP21, MAP1B, ACSL3, PRKACB, UQCRH, HSPA12A, IFITM3, SNCA, B3GAT1, SLC8A1, CRYM, RPL7, RORB, IL6ST, SCN3B, TEF, ATP1A2, PRKCE, ELAVL4, RPL13, REEP5, ROCK2, SFXN5, GPR162, DYNLRB1, DPP7, YWHAZ, NDFIP2, CPLX1, NAPA, UQCR10, RBX1, HNRNPC, CNTNAP2, EIF5, KCTD16, APLP2, C14orf132, NRXN2, TSC22D1, ATP5PD, PRUNE2, AGT, RPL7A, DYNLL1, QKI, NCKIPSD, ATXN7L3, SCG3, MRPS26, GRM5, PPP2R2C, FIS1, RPL7L1, SCN1B, DLGAP1, TMBIM6, TSPYL4, OTUB1, ARHGEF4, RPL28, PTPRN, SOD2, CLTC, NEGR1, KAZN, SYT1, HLA-B, LDHA, SIRPA, ASPNAT, RPS2, PCDHGA1, ATP5PF, RPL18A, DSCAM, KCNQ5, WASF1, ANXA6, LANCL1, NELL2, KIFAP3, APOD, ZEB2, COX4I1, AP2B1, NDUFA13, DAPK1, CAMTA2, SCYL1, BEX3, ITFG1, RPL23, SYNPR, MAPRE3, B4GAT1, FHL1, ARHGAP26, PRDX5, WNK1, RPL30, ATP6AP2, CAMKK1, MBNL2, MARCKS, MT2A, MAP2K2, COX6C, RPL13A, NCDN, ABHD2, CKMT1B, KALRN, GRIA4, ADD1, HCFC1R1, PTGES3, GPHN, CNTN2, APOE, LRRC4C, MDH2, RHOA, CAMK1D, ATP5F1D, FAM219A, PITPNC1, RPL3, FEZ1, SLC4A10, TM2D3, LINGO1, LSAMP, NRXN1, MAP1LC3B, CST3, GOT2, PRNP, SELENOH, UQCRQ, TMEM258, KIAA1549L, FMNL2, TSC22D3, RPL32, TSPAN3, NDRG3, CAMSAP2, ITM2C, NPAS3, MAPRE2, RPS14, NDUFB1, SULT4A1, HOPX, RETREG2, PPP2R2B, ATP1A3, GAP43, EEF1A1, COX6A1, ICAM5, HNRNPU, EFHD1, RPS23, RASGRF1, TUBB2B, HLA-A, GPM6A, TENM2, ARL6IP1, RPL36, AGAP1, CNTN1, NAT14, CIT, CSRP1, CASKIN1, SORBS1, CALR, FXYD7, SYNGR1, STMN2, PPP1CB, SV2B, EIF3K, DLG1, ATP5PO, GHITM, AGBL4, RAB40B, DMTN, NEO1, BIN1, SPINT2, ARHGAP32, KCND3, ROMO1, SYNGR3, ELAVL3, NAP1L2, TMSB10, TUBA1B, SYN2, MGLL, NDUFAB1, MAPK8IP3, TSPAN13, PAIP2, RAPGEF5, HERC1, SLITRK4, CD47, MYL6, DIRAS2, ABR, KLHDC3, BSG, SLC6A7, HLF, CHST1, FGF12, COBL, PRKACA, ADD2, PTPRT, RPS9, CNRIP1, CACNA2D1, GALNT17, MCF2L, SCAMP5, ATP5MJ, RPL17-C18orf32, CSMD1, RPS26, GAPDH, TSPYL2, GABRB3, USP11, C18orf32, TRIM9, WDR47, UCHL1, PIN1, PSMB4, MAGED1, NDRG2, KCNAB2, CSRNP3, TPT1, S100A13, PHACTR1, DLG4, EEF1B2, UBXN6, RBFOX3, ADGRB3, ATP5MF, RAB2A, PRPF8, PFDN5, SYNE1, CDK14, CYCS, NRCAM, WDR82, CYRIA, CADPS2, RBFOX1, PGAP4, CTSB, CHCHD2, CADM1, RPS6, SLC25A6, SCN1A, RPS20, DTNB, RNF11, PPP3CA, RPL12, SEZ6L2, GNAI2, AURKAIP1, NFIB, TMEM38A, NPTX1, COX8A, ZNF483, NDUFB2, JPH4, CUTA, SYT13, ISCU, GPX4, TMOD2, GLS, SASH1, RANGAP1, NRG3, ATP1B1, ATP8A2, BEX4, TRIM2, PNKD, PPFIA3, NENF, CACNB2, HFM1, NDUFS3, ITPR1, IDS, UBL5, ATP5F1B, UNC13A, ACO2, PRRT2, ARL6IP5, RPL11, PLD3, SARAF, TSPAN7, TPD52, PRKCB, CYC1, TKT, NDUFB10, NCS1, EIF1B, TPI1, RACK1, PACSIN1, DKK3, MEF2C, VPS35, BBLN, PI4KA, RCAN2, KCNH3, FAM171B, ADAR, RTN3, PJA2, ABCA3, KIF5A, ATP6V1F, NGRN, IDH2, ELAVL2, S100B, MT-ND6, CAMKK2, ATP13A2, PTMA, CFL1, RPL6, NDUFV1, PIK3R1, KCTD17, HACD3, GSTP1, ETS2, SLC39A10, SLC44A1, TRIO, ATP6V1B2, FAM131A, UBE2N, RPL26, NCAN, LRP1, KIAA0513, KMT2A, DOC2A, SRSF5, POMP, RNF187, COX7B, NDUFS1, CTXN1, FKBP2, SUB1, ATP2B1, IGFBP7, CAND1, ARNT2, TAFA5, DAZAP2
